Paper: PMC9674345 (part 2 of 2)
Source: Rummagene, which extracts columns of genes from supplementary tables. Genes are given as human symbols even where the study used another organism, and not in the table's order.

Column: elife-82006-supp4.xlsx-HCT116_CD44s_vs_Parental-Unnamed_1
Caption: Differential expressed gene lists from the RNAseq analysis HCT116 CD44s- and CD44v6-OE cells
Genes (389): TMEM178A RGS4 TTLL7 SLC25A34 DLK1 CLIC5 PLCD4 THSD4 LRRIQ1 FOXP2 KIAA0040 RNF224 WDR97 NR4A2 SYTL5 AGPAT4 ISG20 GAL3ST4 CIDEB TNFRSF19 SLC9A9 HMCN1 EPN3 KCNAB3 KRTAP4-12 PHF24 EBLN2 TPPP3 ZDHHC11 NR4A3 RBBP8NL APOL1 LGI4 CPT1B SCNN1D NUPR1 HGFAC PIK3IP1 PI16 CA3 ALDH1L2 CXCL1 MXRA8 NEDD9 ANKRD1 GPC3 CLCNKA PKIA ASIC4 MSH4 ZFY TNFRSF9 PRRT2 ZCCHC12 PRSS53 PRR20G PRSS57 SSC5D C1orf210 APOL6 BDKRB2 LTK COL7A1 CRLF2 IFIT1 ZBTB32 EPSTI1 DDX3Y KRT13 MAPK15 SELPLG SAMD3 IFNB1 TMEM200A SEMA3A CD33 NECTIN4 EPS8L3 VIM NPHS1 TMEM88 APOL3 ZC3H11B ITGA10 EGR4 CAPS FOXJ1 EIF1AY C3 RGS5 KRT17 GRIK2 PRDM6 CBR3 TMPRSS4 CRYGS RGS16 GOLGA8B DKK4 PARP9 NCF2 TFPI CPNE5 TTC28 MDGA1 CARNS1 CXCL10 IFIT3 VCAN RAB4B IFNL2 IFI35 MUC13 MGAT4C EDN1 PLAAT4 PRDM8 COL4A5 NT5E DUOX2 ECM1 CUBN PRAM1 ANGPT2 CFAP58 SAT1 NRG1 BMP2 DDX60 MMP1 HLA-DPA1 KRTCAP3 FRY HERC5 SLC23A3 TNFSF10 BRICD5 DYNLT3 TESC RELB RIGI CCL5 STXBP6 MMP28 SLC4A5 ATOH8 MX1 SERPINF1 CLIP3 CREB3L3 GNRH1 SLC12A5 IFIH1 TMEM91 STX11 FGF9 TH RNF112 CFB TBX4 FCGRT SLCO1B3 GPR35 WNT4 CCDC68 CCDC154 RENBP NOXA1 ACY3 IFI27 CALCRL CEACAM1 PSMB8 RNASE1 PLEKHA4 AKR1C3 TNFRSF25 LRRC37A S100A14 PROM2 UBA7 VSNL1 IFI44L AADAC DOCK11 WFDC2 GBP1 DPEP1 HLA-DRB1 FSTL5 GBP5 SBSN SOWAHD MYRFL SLC16A14 CXCL11 SPARCL1 DCST2 MANSC4 TTN PDE2A TAPBPL TM4SF1 SEC31B NTNG2 GPR87 CPQ FAT4 EFEMP2 GBP2 GRHL2 RHPN1 MLC1 GCNA BIRC3 EBF4 RPS17 GBP4 LCNL1 RAB19 ARMC12 CD7 IL31RA CFAP70 RUFY4 SAMD9 MYH15 CPXM1 OAS1 PILRA ASIC3 ARMH1 SPARC CHST4 CTSK TMEM158 ETV1 PLA2G4C LCN12 CLEC18B CDKN2B MYO7B CRYBG1 SYN1 LGALS9 IFNE CXCL8 DYSF TACSTD2 MYRIP IFI6 SLC30A10 ATP8B1 COL13A1 OR51B5 CDC42EP5 TNFAIP3 RAET1L RCAN2 BTN3A3 WFDC3 GALNT3 PLAT AKR1C1 CDK5RAP3 C1orf54 SHC2 NEURL3 CDH1 MRC2 ANTXR2 PLAUR GSTM2 NDRG1 IDUA KLK5 H3C6 ZEB1 ENTREP2 CCDC146 GPR183 IGFBP5 GABBR1 OAS2 KDM5D DHX58 MICAL1 PCED1B CCL20 TRIM74 ITGAX SPRR2D TRANK1 PARP10 COL3A1 DNAH2 IGSF1 IL15 SEMA3D CLDN9 YJEFN3 NOSTRIN CYSRT1 RBFOX3 ATP2C2 ARHGDIB SLC26A7 LAMA4 MAMDC2 HPGD PTAFR SPTBN5 IRF7 PELI2 KHDC1L ERAP2 MYO15A BTBD19 HLA-DMB SNAI2 LARGE1 IFIT2 XAF1 SLC15A3 AMH CCN2 LVRN WNT7A IFNL1 TM4SF18 MMEL1 TNFRSF14 TMEM140 CXCR4 BTC NFKBIZ DDX47 ANXA10 EML6 IFNL3 CATSPERG RSAD2 ADAMTS10 SAMD5 MYO15B APOD LY6G5B PSMB9 GPER1 GLDN LMO2 GZMM TCN1 DRC5 GPR17 AP1M2 EGR2 KRT7 SCARF1 CALML6 MYL2 IFITM1 OVGP1 TGFB1I1 ZC3HAV1 IFI44 MAL2 NRP1 C1R SERPINE1 SERPINA1 SAMD9L RTL9 MYBPH OASL ATP6V0A4 GCHFR MEIOSIN AGER CREB5 LONRF2 ISG15 ANK3 PRSS33 RHBDL1 DCLK1 FGF17 BST2 DEPP1

Column: elife-82006-supp4.xlsx-HCT116_CD44v6_vs_Parental-Supplementary_File_4_List_of_Differential_Expressed_Gene_in_HCT116_CD44v6_OE_vs_HCT116_parental; elife-82006-supp4.xlsx-HCT116_CD44v6_vs_Parental-Unnamed_1
Caption: Differential expressed gene lists from the RNAseq analysis HCT116 CD44s- and CD44v6-OE cells
Genes (176): AADAC COL7A1 DDX3Y RIGI SPRR2D EPS8L3 CXCL3 CD7 CXCL1 RGS5 MAP3K8 SLC12A5 ANGPT2 ACHE HERC5 RSAD2 GBP4 SAT1 HERC6 CXCL2 IRF9 MDGA1 ASIC4 CXCL8 CDC42EP5 ZBTB32 PLAAT4 SYNC LAMA4 SAMD9 IFI27 IFIT2 GBP5 DPEP1 PMAIP1 PRR15 IFI6 RAET1L CCL20 GBP1 BIRC3 SAMD3 TRANK1 TAPBPL XAF1 IL15 NEDD9 APOL1 STRC SLC15A3 OAS1 LCNL1 ZC3HAV1 SLCO1B3 ZFY COL17A1 CATSPERG WFDC3 COL3A1 SNAI2 CUBN PI16 SAMD9L TLR3 SERPINF1 RGS4 SERPINA1 MGAT4C CEACAM1 GBP2 DEPP1 EFEMP2 SNTG2 KRT16 TRAF1 PPM1K GRHL3 GPR17 STX11 TNFSF10 UBA7 CTSK SYTL5 LGALS9 NR4A3 FAT4 ANXA10 EPSTI1 SLC6A12 PARP10 NFKBIZ IFITM1 ISG20 PARP14 IFIT1 LEMD1 ISG15 CREB5 SSC5D KDM5D IFNB1 TMEM200A TTN MXD1 NOSTRIN BMP2 FGF17 FGF2 LRG1 MX1 CCL5 RUFY4 TMEM140 IFIH1 RNASE1 CXCL10 IFI35 GJB1 MYO15B KRT5 RNF112 GIPR SBSN OASL MUC16 SHC2 IFNL3 CXCL11 CFB SPARCL1 SERPINE1 IFI44 C3 EIF1AY PATL2 CD274 IFIT3 ERAP2 PLAUR CREB3L3 ANGPTL4 MMEL1 OAS2 IFNL2 NT5E EML6 ITGAX RPS4Y1 TH TNFRSF9 IFI44L DPP4 GSTM2 RHOH APOL3 TNFAIP3 PLA2G4C IFNL1 AGPAT4 APOL6 NRP1 PRAM1 BST2 UTY PARP9 LGI4 KRT17 BTBD19 DCST2 CA9 NCF2 DHX58 REC8 DDX60 SEMA3D APCDD1

Column: elife-82006-supp1.xlsx-ESRP1KD_AS_diffpsi0_1-Unnamed_1
Caption: This resulted in a large and rather heterogeneous group of alternative spliced targets (n=1495; **Supplementary file 1a**)  List of alternative splicing targets in ESRP1 knocking down H358 line (a), HCT116 (b), and SW480 (c) EpCAMlo and EpCAMhi subpopulation, filtered by ΔPSI (differential percentage spliced in) > 0.1
Genes (866): ZACN TUBA1B SAFB2 YY1AP1 SNX14 ZC3H14 ATP5ME PRR3 PER3 EXOC1 SACS BCS1L MTMR10 CBX3 SGO1 CEP43 FANCA ARID1B BET1 HDAC3 PLIN2 ETV4 CTC1 GLE1 RIOX2 MATCAP1 FAM76B MCTP2 UBXN6 CSF1 PLXNB1 ELMO2 EIPR1 TPCN2 GABRB2 UBE2C PATZ1 ST6GALNAC2 NXPE3 ZHX3 SELENBP1 GSN PIGQ SYTL3 ZNF837 ZNF146 RABL2B MADD BICD1 TAF1C MAP2K7 SELENOM LUC7L2 SDR39U1 BCO2 ADGRL2 ZFYVE27 NR4A1 PPP1R2 ST3GAL3 DUS1L HMGN1 NUDT22 UQCRC1 AURKB ENTR1 RAPGEFL1 LSM14B PIGO ZBTB8A MAP3K7 ZFYVE19 EWSR1 UBR5 CAPRIN2 ZNF793 STOML2 HMBS PTK6 GTPBP8 ZNF283 LIN54 PTGES3L-AARSD1 FNBP1 CFAP44 DTX2 KDM4C EMC8 HMBOX1 SHROOM3 RPS27A TARBP2 ZDHHC16 SNU13 CACNA1H CTR9 LATS1 SLC16A12 INTU PLSCR3 METTL25B MAP9 GTF2A2 MYOF VPS28 PEX10 GORASP1 ZNF160 NCALD OPA1 IDH3A SLC31A2 PIGP ARHGEF7 MBNL3 NUP98 METTL5 IFT43 UACA ANO9 TOR3A PMEL TTLL7 CRTC1 TRMT1 OGFOD2 BMP1 NFIC RASAL2 CRB3 PPP1R12A MBNL2 ZNF232 BAIAP2 CEP192 LDHA GNPDA1 SLC8A2 TAF10 ENAH NF2 CDC25B NDUFA3 TRERF1 TSC2 AIMP1 NIT2 GRIP1 NLGN4Y MRNIP ITGA6 SLC66A2 MORF4L2 TRIM24 ZNF202 TRIM26 MVK DERL3 ATAD3B COBLL1 MSANTD2 PPFIA1 ACSF2 KRIT1 HPN CYB5R5 DCTN2 ASCC2 JMJD1C CD46 PSME4 RNF24 ARAP3 EPN3 PHF1 MRTFA SLC25A16 EP400 TTC3 ZNF607 RNASEL RGL1 MTHFD2L FAM3A GAB1 GOLGB1 MYO9A PANK1 LRRCC1 ARL16 ARRDC1 PTPRE FAAP24 NUP88 DPH7 AP4M1 TMEM161B SMARCB1 MYB ERICH1 AFTPH PABIR2 PIGN SLC16A1 FLRT3 TBP RTN3 CD99L2 TBCE KIF21A EDRF1 MYL5 CYP2R1 SMARCA1 CCAR1 DHRS1 PPCDC LRRC14 CD47 NPHP4 LIMCH1 PKD1L2 EIF1AD ABI1 ZNF584 GRB7 SLC24A1 PLA2G12A CCDC24 MICAL1 ZNF41 CERS4 USPL1 ARHGAP17 FAM156B ANK3 ACSL4 SPHK1 UNC45A NCOR1 ATP2C2 EXOC7 CCDC57 SLC75A1 CNOT2 COMMD6 BCL2L12 GNB1 PLEKHG3 SCAP RAB6A IGFLR1 ACSF3 IDE F3 KIF2A HSF4 PUM1 NR1H3 VDR POMT1 TESMIN UAP1L1 LSS CLIP1 GRIN1 IMPDH1 CORO6 AGTRAP SYP CERS2 AHDC1 BCL7A HTRA2 SLC22A5 TXNRD1 MTIF3 ARMH1 PRKAB2 TRAPPC6B NHS ARMCX6 GABRG2 PDHB LRP8 TRIM22 PTK2 CTPS2 SMUG1 GALK2 NFYA CDC42SE1 TCF7L2 ST6GALNAC1 PRRC2C CDK5RAP1 TOP1MT PKN3 PBLD FGD3 MTERF4 ZC2HC1C QTMAN PMM1 ANKRD42 PPFIBP1 WDFY3 EXD2 GRHL1 ATF2 ZFP37 DMD SLC25A3 SEPTIN8 INF2 BRD9 ZNF445 CCNY ZNFX1 ZKSCAN1 CSNK1A1 QRICH1 CHAC2 MRPL48 MLPH TUBD1 SPHK2 CARD19 AP1B1 FAM193B BMF SUOX HMGN4 CREB3 INTS8 NR1H2 PHACTR4 RTN2 TRMT2B UTP23 MRPS25 DPP7 CCT7 SMARCAD1 CSNK1G3 PDCD1LG2 FLNA NEURL4 MICAL3 SCMH1 DALRD3 FUT3 TMEM175 CDPF1 RPP14 EIF1 ZNF260 SQSTM1 GGA3 MTRF1L STARD3 TRIM37 VEGFA ZNF821 MAX PABPC1L PRMT2IP TP63 XAF1 ALDH3A2 ATG16L2 CFAP410 ALAD TMEM87A RBFOX2 CEP57L1 MTCH2 NFATC1 ZNF605 TM7SF2 CTNNBL1 GATD1 DESI2 DIP2A HMGN2 ZSCAN31 BCL2L11 SMARCA2 PIP5KL1 USB1 MRPS18B CCDC50 DRC9 PTPRF PDE4DIP NTAN1 MVD ZC4H2 MPDU1 SLC12A6 NCEH1 CIART NDUFS5 CNTROB CERS5 STPG1 KIFC3 GDPD3 FBXO4 ZNF142 EFL1 CASP3 DPAGT1 ZNF512 INTS1 S100A4 MYO1B SETD4 PLA2G4C DNAJB12 FANK1 ERMP1 TMEM218 CLASP1 SPATA6L NME6 ZNF430 ZNF714 KANK2 SLC37A2 EXOSC3 TXNL4A USP37 ING3 CFAP20DC PCYT2 GSAP GPX3 NSF TOR2A EHBP1L1 ETNK2 ZNF628 PTPN4 DESI1 POLK LEMD1 MAD1L1 CEP57 GCAT HSD17B6 GPRASP3 NPLOC4 ATP6V0B FGFR2 XPNPEP3 ANXA2 LTO1 DDX47 TCIRG1 FAM184A ULK3 PRR29 BIRC5 SEMA4D YIPF1 DNM2 MUTYH NFU1 SCAF4 BRAT1 DDX60L BTN3A1 BCAS1 RHBDF1 FBLIM1 ICAM2 URI1 RANGAP1 COPE FOXRED1 USP28 ELMOD3 EPB41L5 COPS7A GMEB1 SLFN12 GOLGA2 TOMM40 SUN1 TOM1L1 WDPCP PMS1 POLL SNUPN PPM1K PAM SPAG9 HYCC1 SMYD5 BBOF1 PSME3IP1 RBM19 DOCK3 NOVA1 SLC41A3 WNK1 KIF13A SHQ1 GLYCTK ERI3 ELAC2 RILP NBEAL2 FZD3 ATP6V1H SHC1 XPO6 RPL18A ESRP1 PHYKPL TUT7 DNMT3B VPS9D1 UBXN1 PDGFA QSOX1 C6orf52 RARS2 MATR3 RBM42 DGKA FBXO3 SEPTIN6 PDLIM7 HMGCL SENP3 MRPL9 ATP13A2 TCF25 ATR IQCN ABCA2 MTFR1 PTPRG DLX3 LRTOMT DHPS TBC1D5 SH3TC1 ZCCHC10 DYRK1A MEIS1 NME4 ZNF254 NFATC3 NDUFAF6 CZIB NKIRAS2 COPS6 WASHC2C SPAG5 FLOT1 ALKBH6 MICOS10 SHF SLMAP ETV7 TEAD2 HMGN5 NOL10 OBSL1 RAPGEF1 SLC29A2 MTERF2 GPATCH8 ZNF23 ZBTB38 CDK4 CIDEB CELF4 TEAD1 DDX50 IFI27L1 CPT1C LZTR1 CILK1 ZNF250 LRRC75B CALHM2 SPOP MED15 TRMO DENND6B PLEKHA1 ATXN3 CDC14B COQ3 TIMM17A AAMP CACNA1D TMEM234 ZNF680 PTGDS ZNF48 NEK4 GALT TMEM139 ABCC3 DHRS12 SEC31A SLC25A19 MINDY2 RHOBTB1 SLC29A3 ZNF429 MAPK12 SMPD4 DPYS SLC8A1 NMRK1 CIAO3 DERL2 DUSP18 POLI RNF6 NEXN BLOC1S6 ZDHHC13 LPAR2 PRICKLE4 ZNF461 ZNF438 SLC25A1 RGL2 TMEM138 ALDH16A1 PCCB TYW1 LSR SPATS2 ZNF746 TCEAL4 SPG11 SEPTIN9 ANKRD10 FAM185A RALGPS2 FIGNL1 MYD88 ATF7IP2 ASXL1 CAMTA2 SMIM45 ZFP69B TJAP1 DOK1 TMEM91 TRMT11 ARHGEF11 FARS2 ATG4C KIF3A MFF UPF3B ALDH3A1 STK38 NONO PICK1 NCAPD2 LMO7 RELA THBS3 FAXC CD160 CDKL3 PHF21A CCNH YAP1 POMZP3 SIRT2 CBLC AKAP9 GRK2 TASP1 PAFAH1B1 CFAP119 ATE1 C21orf58 UAP1 PRC1 SUMF2 GSE1 G6PC3 CCDC120 CEP70 RICTOR ZNF875 MRPS22 MTFR1L ZNF287 FKBP14 TOP3B NVL CTNND1 PDHA1 OSBPL3 DGKZ TJP1 NAT9 OSBPL9 CCDC14 ABCB8 CEACAM1 ARHGEF10L IL17RA NAXD MPI ADARB1 SLC44A3 DCUN1D2 CRAMP1 FLNB IL4R ZNF133 BAZ2B AMDHD2 CFB IRF5 ECT2 IZUMO4 GALNT3 ALDOA ZSWIM7 PIH1D2 ERCC6 USO1 HIGD1A SMARCC2 CROCC PRR14 MTHFR SEPTIN10 NEIL1 C6orf136 APLP2 ERAL1 DNHD1 DEDD ORC3 MIGA2 HDDC2 ZNF507 NUBP1 CNDP2 ZNF776 PMVK CNNM2 CSAD TTC31 ZBTB18 RPL32 RGS5 MLST8 ZNF195 DPM1 RNF213 CD44 RELCH MDC1 CREB3L2 ASB1 FN1 SUCO SUPT7L ZGRF1 ZGPAT HDAC8 MST1 OSBPL6 EPB41L1 UBE2V2 SLC66A3 SEC61A2 ADAM15 NECAB3 HIVEP3 HMOX2 BPHL ELAVL2 RRAS2 RC3H1 SMIM7 NAV2 METTL8 ZNF655 ZNF827 CEP76 POMT2 FAM111A COL4A3 GSTCD NAPA CLSTN1 PLOD2 DISC1 SAT1 MBNL1 IRF2 RXRB NDUFAF7 PSMB7 SCAI LCP1 XPNPEP1 SLC38A7 FASTK DOCK7 EPB41 HSH2D UPRT DEPDC1 ADCK1 CREB1 MARK2 ATP7A MON2 FANCM EXO1 FDXR MPRIP RAB28 VEPH1 SULF1 ARL6IP5 TMX2 PLEKHH2 INO80E ANKAR GDI2 KIAA0753 ASTE1 RABL2A NEK3 AFDN INPP4A ZNF226 ZNF19 RCOR2 SIRT7 CPLANE1 DAG1 BDP1 VPS8 CPAP EXOG ZNF268 SLK LAS1L MEF2D EPN2 SLC2A8 MIA2 NEIL2 CAPN10 DNM1

Column: elife-82006-supp1.xlsx-HCT116_AS_diffpsi0_1-Unnamed_1
Genes (685): LTBP3 BBLN EXTL2 CCDC50 WASF3 SEPTIN6 MRI1 ATP5MJ ZBTB1 ATP5MC1 EDRF1 ARHGEF9 XPA SLC2A3 CHD4 PCED1A CALCOCO1 ZER1 EMP3 FCF1 LTAP1 KIAA0753 EPB41L1 ZEB1 PHYKPL ATF2 EIF2B5 ZNF655 TMEM132A LARGE2 GPANK1 BDP1 MTFR1 CDK5RAP1 TSPAN4 ZNF195 SCN5A ZBTB38 STAU1 SLC25A39 OGDH MDFI CYP1A1 NDUFA3 TUT7 UIMC1 TMEM161A HLCS HSPBAP1 BABAM1 RPS16 MYO5A PPIL2 KTN1 PIGO NFIA PFDN5 UROD ANKZF1 VCPKMT AHNAK DET1 MEGF8 FGFR1 LUC7L PEX10 NUDT13 MBNL1 FAM216A EXOC3 MFN2 PTK6 SLK ZNF146 NOP16 MROH6 KIF9 UAP1 BTN3A3 ROBO3 BRD9 ARL16 KHDC4 PDHB BTBD10 WDTC1 TCF12 DGUOK ACAD9 FAM204A ACSF2 EPN2 TMCC1 FLNB BCS1L PTPN12 DCUN1D5 IL15RA FDPS WNK2 RABEPK DCAF11 SLC29A2 ATP9B AGTRAP ACAA1 LYRM1 RELL2 LRRC8A LRRC14 SUOX ZMYND8 SLC75A1 BICDL1 SNX11 VAMP7 HMBS INO80 DPP7 PLAGL1 ZSWIM7 GPBP1 NDUFV1 ATP2C1 ZNF706 TTC17 CCNJ CES2 C2orf42 BTN2A1 METTL25B PPIE PDLIM7 PNISR RUSC1 GPRASP3 FAHD1 DPAGT1 APTX NEIL1 UBA5 CRIP2 TRMT1 DLGAP5 SYTL3 MIF4GD EP400 ACIN1 NMNAT3 DENND5B SLC37A4 PAF1 SRRM2 HDGFL2 LRRC75A OSBPL2 MRNIP SAFB ELAC2 XIAP MFF FRG1 AKAP9 NIPBL HDLBP PTCD3 C6orf141 LONRF3 FBH1 PATJ GALT ARID5A SLC25A19 NDOR1 SMPD4 DTYMK DIS3L2 SMPD1 MED27 TBC1D14 NAT9 DPH1 YJU2B NR2C1 CHTOP C1orf167 GSE1 STK25 TMEM182 WSB1 AMD1 PIH1D1 DOC2A EEF1D FXN PITPNA RBM5 SPG21 DALRD3 GPATCH2L PTPN6 RABGGTA PSPH RECQL4 ILKAP PJVK EIF1AD HDAC8 CPSF3 E2F3 COG4 MRPS15 MTUS1 RPL35 ANK2 RAD52 CDS1 TMEM25 CEP63 POLB RAB9A FANCA FTSJ3 TTC31 HEATR6 GRK2 SLC25A22 EPS8L2 B3GALNT1 CCDC78 TTL NUP98 EPB41 TMEM175 NDUFAF2 ADGRG1 STARD3NL PIP4P1 KAT2A DVL2 SPATA20 ABI1 PLEKHG4 TSC1 MYO9A TMEM106C SH3YL1 GPS1 DUSP18 RIOK3 GLCE MATCAP1 MPHOSPH6 DIP2A ATP2C2 EEF1AKMT2 SAP30BP KCTD20 GSK3B RUVBL2 GPRC5C TTLL7 RPS18 MORF4L2 VPS26C SLC16A6 R3HDM4 ELMOD3 KIF21A CHD3 IP6K2 ARHGEF11 MATR3 CENPX DLG1 DNAJB12 C19orf44 TIMMDC1 DENND2B BCAT2 FLNA MARK3 ECHDC1 PDLIM3 ZNF446 TBCE CCDC66 RBM23 DRG2 PHKG2 ZNF493 TOMM40 DAG1 SFT2D1 TPGS2 R3HCC1L CAPS ZNF266 MAN2A1 CDC42SE1 SCPEP1 SLC41A3 TM2D1 PPFIA4 NUP50 KCNG1 VPS28 PPP1R12A ARID3B POLR2E OSMR NDRG4 DDIT3 SYNGR1 ZNF692 HTRA2 NFKBIL1 PABPC1L TRIM26 LRRN2 TAF6 SRPX2 RAPGEF1 CD47 MOB2 RPS9 QTRT1 RMND5B SLC4A11 GALNT6 ECSIT FN1 EI24 DCAF10 TAF11 TSFM ZNF684 ZNF138 CEP57L1 DUSP22 AURKB BRD8 IRAK4 CDIN1 NOL3 EIF4G3 THOC3 OSGEPL1 PDE6D NAE1 KANK1 SPIN2B STK16 LSR ZC3H14 ZGPAT PSMD4 ANKRD10 STT3A EME1 FAM193B INF2 WDR1 CPNE7 PRMT7 COMMD7 DEF8 DCUN1D2 KIF13A ABCC5 RBM10 PPM1K SLC12A8 ZNF397 TYK2 SLC37A2 AP1G2 SCAMP3 ELP2 OGG1 NDEL1 SLC29A3 TMEM143 STRBP MAP4K4 ABCD4 CD44 ZNF514 KRI1 YTHDF3 SMG7 MINDY2 LRRFIP2 TRAPPC2L NUP88 NEK1 GIT2 C1QTNF6 OSBPL8 FAAP20 PIGP CHEK1 DHODH E4F1 DNAJC2 CNPY3 GSN CLDN7 USO1 MTG2 OFD1 NBPF1 ARMC6 SH3TC2 HIF1A ZBTB24 TPRKB AUH PTGES3 C1orf159 NDST2 PRPF40B RASSF1 LPAR2 SETD3 ZNF496 ELP6 RSKR CTDSPL OCIAD2 NF2 ATRX SRSF11 KLHL17 TCTN3 ASCC2 ASNS DNAJC11 MUC20 SLC30A3 GEN1 APLP2 PFAS CEMIP EPS15L1 TMEM234 MLPH DPH5 DELE1 RFX3 LRP8 DEPDC1 GNPDA1 ABCB8 ABCC10 ZBTB17 THAP9 PRPF31 CTBP2 PABIR2 GATB SMIM7 ZNF222 SLC35E2B COPS2 DPH2 TSPAN14 RNF123 CFAP410 LZTR1 CHPT1 DECR2 NFYA SEC62 SIRT2 CNOT2 PREB TRIML2 TXNL1 COQ9 ZNF587 SLC3A2 SNRNP70 FUS ARFIP1 CLSTN1 SETD6 GGA3 WDR73 ANO9 RWDD3 ZSCAN21 GSTM4 KBTBD3 TRIP11 TBC1D31 ITGB3BP ATL1 RPS24 IFT20 ANAPC5 POLR3H NUBP2 HDAC3 SIGMAR1 RORA UBAC2 PBX3 PTGR1 LINGO1 DCXR ZNF232 MYOF ATP8B1 DHRS1 TARDBP DDX39A DNASE2 ARHGEF10 PYCR1 ESRP1 VIM LMO7 HPS1 GBF1 MBP TSLIG1 GTPBP3 HCFC1R1 PORCN POFUT2 ASAH1 WIPI2 DCTN3 COPS3 MEIS2 OCRL METTL8 AAMP ZSCAN31 RPAIN ZNF823 ZNF274 MICAL3 PARP12 PXK CD55 DERL2 CCM2 FGFR2 FBXL12 S100A13 VTI1A BBS2 TMEM39B MTFR1L AP2A2 UBE2C AMIGO2 TECPR1 GLI2 ARRDC1 EOMES CLIP1 YIPF3 DDX11 PPP2R2D CTNND1 ORMDL1 PRPF6 RNH1 CALHM2 KIAA0319L TSLIG3C RPL7A SLC16A10 HERPUD1 TMEM208 MIOS USP20 CDK16 UBE2J2 LIAS DGLUCY SLC12A9 SYMPK LEMD2 RABGGTB NMRAL1 KHK SUMF2 TMEM218 BICD2 TRPT1 ENTPD6 SIN3B MPDU1 RBM24 ZNF41 EHMT1 LPGAT1 USPL1 RAPGEFL1 NADSYN1 RUMY2 MLST8 TP53I11 CYB5R5 TUBA1A SUGP2 MYD88 STAMBP DDX54 PKP4 IDH3B METTL5 MINK1 WHR1 FBXL6 PCCB MPPE1 MBNL2 MRPL9 RPS6KC1 DNMT3B SAYSD1 ITGA6 RBM27 BKGD ACYP1 GREB1L OSBPL3 BSG KIF2A TMEM184A STARD3 RPS13 SYTL2 KSR1 ZSCAN26 MELK REPS1 MAP3K4 STRIP1 PXYLP1 TCF3 KXD1 SDR39U1 DCTD FEZ2 STK40 SLCO3A1 HNRNPC YDJC ACTR3B TCF7L2 CCDC125 PEA15 MGRN1 EMC2 BRSK2 METTL15 USP16 JOSD2 PSMC5 NGRN ARHGAP17 POMT1 FAM13A IARS1 TIRAP PARPBP S100A4 ACSL5 ZNF680 SEC31B TEP1 SEC22C TRIT1 AUP1 HNRNPH1 GLYCTK KDM4C ABHD8 NUP54

Column: elife-82006-supp1.xlsx-SW480_AS_diffpsi0_1-Unnamed_1
Genes (437): KIF1A MATCAP1 FAM234A STEAP2 F11R VPS28 ARL16 GMEB2 RPS18 VPS26C USE1 LIN9 THTPA PRKAG2 IRF2 ARAF FZD3 WNT10A RAB9A CCNL1 DHRS2 EARS2 TRMT61B THG1L FUT8 REPS1 NDUFV3 NT5C NF2 PBRM1 ARID1B PCGF3 ELOVL7 TCF25 ESYT2 ETHE1 GNAS TRA2A CD55 PREPL SERPINB1 BMP1 LRRC14 USO1 CSE1L NARS1 ATP6V0E2 VWA2 FAM219B TLE4 TUT4 APOL6 GRIPAP1 RAB6A UBAP2L NOL11 NPHP3 TMUB2 ZFYVE27 SYK WSB1 RERE SPOPL LAS1L PLEK2 UBAC2 ALDH3A2 RANBP1 CRYBG2 ITGA6 SAT1 ST14 COL9A3 ADGRG1 GALE TTBK2 NDRG1 MLX CD44 ZNF608 RNH1 TLE1 COA1 CRYZ PPIA NAV2 ASB9 RAD52 RPS13 TSNARE1 GCDH TMEM208 DPP8 CLIP1 FYN IGFBPL1 SLC37A4 ECHDC2 THOC1 SIRAL2 LRRFIP2 VPS29 RUBCNL EP400 INTS6L MYOF RPE MYL6 DESI1 CD46 BRCA1 KIFC3 TOM1 NRF1 TCF7L2 ZNF618 RAB17 SERINC2 RAI2 ZRANB2 LETMD1 DZIP1L ZNF212 GAK CTNND1 ZNF274 ARNT DPY19L3 MIGA2 CIC FOXO1 BCL2L12 DDAH1 ARHGAP27 STRADB RNF167 EXOC7 DDIT4 NREP NCOR2 MRS2 SLC2A14 SANBR CNOT3 RWDD3 CIB1 CLIC5 ERC1 SPINT1 TNNC1 GLS2 ACTN1 STXBP6 CDCA7 NEIL2 UBIAD1 UNC13B DFFB FKTN TRRAP SAFB TBC1D1 RC3H2 ZFAND2B CC2D1A SERBP1 DNASE1 ARAP1 NCAM1 DOK4 EIF4G3 MORF4L2 PSME3IP1 CARS2 SH3BP2 SAYSD1 FBLN1 FIGNL1 TBC1D5 TRIM38 PAPOLG ADPGK CYBA ICAM2 POM121 FRMD5 STARD9 RALGAPB RPS24 AP1G1 PRSS23 ST6GAL1 RDH5 TUBA1A CHFR LSR YIPF3 MPZL1 ACAD9 PSG9 DYNC1I2 CLCN3 SMAD2 PPP1R21 CREM NT5C2 CBS ATF3 GSTK1 AKIP1 PEX5 SCARB1 INF2 LYRM1 MBP FSAF1 MPDU1 RPS11 RPL13 SUN1 POMT1 AGPAT3 TRAPPC6B FAM193B ATL1 EEF1D WASHC3 APTX PDLIM7 NUMA1 GOLIM4 ZNF669 UPF3B NIN PTPN2 HARS2 FUS SLC2A8 PDZD11 PTK2B PIF1 DUSP22 GBP3 SLMAP ALDOA PKIG SERGEF SLK RAPGEF2 DUT GLYCTK CALHM2 TRMT2B NFKB1 CLSTN1 ATP5MJ CCND3 KIF13A REX1BD SUPT20H TNC RPS10 TSPAN31 TPM1 UFM1 PML RRP7A TGFBI CCDC14 IL12RB2 ILKAP PDLIM4 ZNF462 SRSF10 PSMG4 CD47 TMEM267 METTL26 ABHD11 CLDN7 ABCE1 DEPDC1 EPHB6 FLNB ZBTB38 TBC1D25 CDK5RAP3 DPP7 ZFP1 BAZ2B RBMX ATAT1 GCAT SKIL EDRF1 TRMT1 CAMKK2 RABGGTB KIAA1755 SUN2 NAT9 SAP30BP SOBP MICALL2 ATP2C2 SRP19 CAPN2 PLEKHH1 DTYMK ZEB1 CRYGS PLXNB3 CDPF1 APLP2 RTKN SLC12A7 SELENOO EZH1 MAP7D2 CABYR MAP7D1 P4HTM DNMT3B TUT7 AP1B1 GORASP1 ELMOD3 PRPF18 TMEM184A TRIM41 EWSR1 MFAP3L CEP41 RNF31 VARS1 MRI1 UFD1 WDR75 ORMDL1 CENPI NUP88 MTERF4 GIT2 FYRD1 ZNF765 ARFRP1 PICK1 PITRM1 VEGFA AKAP9 SMUG1 USP28 LRRC40 ZNF530 GSN SPTAN1 TSG101 NADSYN1 JMJD8 CENPK WFDC2 ATP11C NTM MTMR3 SEC24D RNF182 ACAA1 MAP4K4 SEPTIN6 PIMREG ZNF133 DDX11 LRRC75A PIGQ ALKBH6 HUWE1 ZDHHC4 CORO1B PA2G4 PACC1 ETV4 POLR1D B3GALNT1 YWHAZ BICD2 TBCD ZNF511 NISCH CREBBP CAP2 ERI3 THUMPD2 NAGK DAZAP1 CCNC SYNE3 STAT2 USP19 ARSA PXN TRAPPC2L RUSC1 RTN3 TJP2 PTBP2 IRF3 BAIAP2 PPP1R12A THSD1 TMEM230 MAPK13 IDH3A ANAPC15 RPAIN PHIP ARHGAP5 CLEC2D NCALD CCT3 DPM1 GALT TP53 MOSPD1 MOK SIGIRR QTRT2 NDUFAF7 SMC2 AFAP1L2 MARK3 TIMCC R3HDM4 CREB3L4 ICA1L CTSD ARHGEF11 GRHL1
